Paper: PMC11582630
Source: Rummagene, which extracts columns of genes from supplementary tables. Genes are given as human symbols even where the study used another organism, and not in the table's order.

Column: 41598_2024_79688_MOESM2_ESM.txt--Gene
Genes (2316): PDE3B, IL6R, IRAG2, GCLM, FKBP9, MMRN1, CEP63, ZNF521, PLS3, FADS3, PSMG2, APOL6, CCL8, FABP4, DMRT2, RGS3, KCNA2, HDAC9, INPP5K, TMEM170B, WDR36, LOX, DHRS3, IRS2, PDGFC, RDH5, MN1, ACSL4, DOCK6, BMP2, ENPP2, PDE11A, CLDN11, CRLS1, MID2, PTGFR, APOD, SOX17, CSN1S1, COPRS, HMGN5, PPIL3, F8, CXCL2, ERRFI1, MAP7D1, EDNRB, DMTN, FLNC, EIF1, CHURC1, SCN9A, THYN1, ACER3, MARCO, ATP2B4, EEPD1, C3AR1, LMBRD1, NDUFV3, PXK, GSTK1, KANK3, PCSK5, GLUD1, EPB41L2, TTLL7, TGFBR3, TMEM120B, SLC25A11, PJA1, PLEKHO2, CD99, PSMD8, DMAC2L, TUBG2, KLHL13, MAMLD1, ADGRE5, SELENOK, MYOM2, PDZD2, EYS, ADRB1, TMEM120A, FBXL4, NEXN, ADH1A, SCD, ALKAL2, GPX3, RTN3, PGCKA1, EML1, DNAJC15, GCHFR, UVRAG, LGALS3, ICAM2, TTC28, SH3BP5, MAP1LC3C, GPX1, PRXL2C, RAB7B, TMEM126B, HCFC2, GPNMB, ASPA, CAMK2D, AUH, BCAR3, EMC2, ARHGAP10, GYS2, PAIP2, MRPL2, DIP2C, CCL18, HEATR5A, CRYZ, FUNDC2, GBE1, CRK, TMEM200B, MYL5, CPM, RAB2A, EEF1AKMT1, TMEM135, OXA1L, ERG, KLF6, TMED5, CITED2, COL6A6, FAM171A1, C1orf54, TK2, KANK1, GYPC, PRDX3, ATP5MG, LIMCH1, RBM27, C1QC, PI16, SIRT1, TMEM256, CDC37L1, CMPK1, CCDC141, KRCC1, CD58, ACTR10, ESD, RUNX1T1, HOXA7, DENND2A, RBMS3, ABLIM3, ZEB1, STAT5A, ITGA7, GIPC2, RNF11, LNPK, MMP28, ACKR4, CAP2, MECOM, PNMA1, ARRDC4, DOK1, HECTD3, MRPL46, GIMAP8, MAN1C1, MYH10, DOCK11, FDX1, PEX19, STK40, ZDHHC2, TEK, LEPROT, CPEB1, WASF1, ORMDL3, TCN2, FAM162B, GATD3, ESAM, FTL, BPNT2, JUN, TF, NTS, LYVE1, BOC, MARK1, APCDD1, SDK1, ARHGEF40, ZFP36, CYP7B1, NAP1L5, RRAGC, ALDH4A1, NCOA4, STAT4, RANGRF, SLC16A2, CYSTM1, PRG4, EIF5, CES2, RAB33B, NAALAD2, ECM2, ATP5PF, PHACTR2, IRS1, ZYG11B, P2RY13, OSBPL9, SLC31A2, FXYD6, SLC25A25, SIM1, EPB42, CLEC14A, RFLNB, LMCD1, EPDR1, DCN, CPS1, LPIN1, TST, SGMS1, TSLIG1, RNF41, ADAMTS1, FEZ1, PLEKHG6, HIGD1B, SUCLG2, MRPL1, CDKN1C, PYGM, CYB5D2, KLF4, NUBPL, DCUN1D3, POLR2E, ALOX5AP, ZBTB47, PFKFB1, DHFR, CRTAP, KANK2, MYEOV, GLT8D2, CHCHD4, ADIPOQ, NDUFS1, TMEM37, MTARC2, SIK2, AKAP19, PEX11A, HACD2, HMCN1, BIN1, EMC3, KLHL5, SPON1, HBB, ANGPT1, PIK3R1, KCTD20, ANKDD1A, IGIP, PDE2A, CYBRD1, NTAN1, ST6GALNAC3, DAPK2, TCF7L2, SRPX2, GPIHBP1, PLAC9, CSRNP1, ZBTB34, ZBTB20, ADAMTS9, SMAP1, DIAPH2, C1orf50, STARD8, LOXL3, GAREM1, ROBO4, STX12, SUCLA2, GPD1L, PLAGL1, CFD, AK6, FAXDC2, SCRN2, ANXA1, MAMDC2, FIS1, ETF1, NNAT, TRIM6, ATPAF1, PRELP, PDE4DIP, PECAM1, E2F1, DCLK1, PIGP, NDUFA12, ALDH5A1, ACOX1, SELP, PCDH18, GEM, GIMAP1, ANGPTL2, ACO2, GDPD5, MARCHF3, PTPN14, CIDEA, PRKAR2B, SETD9, TMEM167B, MTIF3, FAM107A, MKKS, GLUD2, SNX21, AGTR1, OPTN, GPD1, ATF3, DSEL, PGAP4, SLC35G1, PRXL2A, PLCL2, EIF3F, NR4A2, CALM1, RPL11, CCN5, GSTM1, SPAG7, CILP, EXOC1, ARHGAP5, IGFBP5, ELAPOR2, JHY, TRIP4, LPGAT1, ROBO1, CREB5, C5, SPAAR, HSDL2, HAS2, COL4A2, MEIS2, UBR3, OMD, PTGER4, STK39, CGRRF1, SLC25A46, ASS1, SLC27A2, FBXO8, ATP1A2, ACADVL, ANKMY2, GDF5, TLE1, DDX1, FRMD1, CTSL, MOCS2, SDCBP, CD14, LAMA2, ACSM5, TAC1, SMIM3, CRYBG3, PRRX1, TMEM273, PDE8A, PNPLA4, HDDC3, CCDC92, ZNF518B, DECR1, STAT5B, FBXO33, NRN1, RAI2, OAF, FREM1, BCAP29, CDH5, MEDAG, PFKFB3, EXOC5, ECSCR, DPH3, ZNF106, ABCA1, NCF2, ATP5F1B, NUDT16, NDRG1, RCAN2, MS4A4A, PECR, FGF2, ZNF22, KCTD12, ALG9, GIMAP7, PPP1R15A, RILP, ADGRG2, SEMA3G, TBC1D15, CETP, CMC4, MITD1, ANXA2, MARCHF2, CALCOCO1, POMP, ARG2, BTNL9, GLUL, MAF, TNFAIP6, ITGB1BP1, TMEM14B, ANKRD35, SLC41A1, ADCY6, LRRC34, FAM76A, NR1D2, NR4A1, LDHD, GIMAP6, LRMDA, IL1R1, COL4A1, PTEN, TMEM128, RXRA, CCPG1, HOOK2, VIM, IRAK3, BLCAP, HOXA10, FBLN2, CLIC2, SSBP2, LAMA4, VSTM4, MYC, ME3, FFAR4, GSDME, ECHDC1, MEST, XPA, RASSF3, MRPL16, PPARG, SGK1, GPI, MOCS1, EHBP1, ANXA11, MYCBP2, TSHZ2, CDC42EP2, TIMP3, ADGRD1, MPEG1, TSKU, CAB39L, KCNT2, AFAP1L1, PXDC1, ANTXR2, TNMD, CA3, PGM1, CLDND1, CD300LG, SRGN, EPS8, WHAMM, EXTL2, SEC22B, ERMAP, RAB23, CNRIP1, MMGT1, C1S, CWC22, TENM3, EMP1, FNIP2, TMEM132C, CRADD, SIDT2, MT1M, UBE2E3, GPR146, XPOT, GINM1, FOXN2, SLC47A1, ZNF658, PLA2G4A, HIPK2, ABCB7, OSGIN1, IDH3B, PJA2, ASPH, TYROBP, DUSP6, CNN3, ILK, DIXDC1, C8orf34, DORIP1, SATB1, CCL4, PFDN1, GIN1, PPP1R15B, ARHGEF28, GPR153, PTGDS, ALDH3A2, IGDCC4, NCK1, HNMT, TMEM255A, PPP1R14A, BANK1, TIMM9, HTR2B, DEFB1, NATD1, MYCT1, ASAH1, GPER1, PROS1, GSTP1, RPS27L, CST3, KLHL15, AKR7A2, ZDHHC3, LEP, MTFR1L, NDNF, MTRES1, LNPEP, SACS, PRKD1, TMEM47, ECH1, LIPT1, STAB1, EIF2D, STX2, ZBED11, DNASE1L3, FST, GYG2, THEMIS2, GLYCTK, EMILIN2, KANK4, TNS2, CD164, CCN1, NKAPL, ATP5MJ, SLC9A6, KLHL2, HIBADH, ADGRL4, CRYAB, SIGLEC1, BNC2, MPC1, STEAP2, MYH1, BCL6, PPP3CA, ACO1, EHD2, PPM1L, ZCWPW2, SUCLG1, INMT, GHITM, CCDC82, ATP8B4, DUSP1, TFPI, GNG12, PTPMT1, ALDH1L1, COQ3, DMAC1, SPATA7, CD151, USP16, PEPD, USE1, PIM1, CRY2, GPAM, UBC, RNF157, SPSB1, LOXL4, ADAMTSL3, ETFDH, ATXN1L, ENPEP, HPGD, ALDOC, DHRS11, GCLC, OSTM1, LGI4, RASSF9, CDC16, AMZ2, PCBD1, STX7, AADAC, ISCA2, LRRN4CL, ANO3, MSH3, BST1, STXBP1, DNAJA2, ATRAID, ALDH9A1, TMEM218, CAV2, TMEM42, ANGPTL1, MLYCD, PLIN4, PAPSS2, SAR1A, SNTB2, CAPN7, SDHB, EGR2, RAD23B, HAS1, GNAI1, FZD4, KLHDC8B, MAPDA, NDUFV2, SLC29A1, ME1, ABCA6, LGALS12, CREBL2, MXRA7, PLP1, PEMT, TSLP, PBLD, POPDC3, MCCC1, SH3BGRL2, S100B, EIF3A, AKR1D1, RNF145, PTPRS, PTGER2, PRICKLE2, GOLGA7, ECHDC3, RILPL2, MT1X, CPA3, FGFBP2, QKI, DHRS7B, MMP27, PDHX, UXT, SLC19A3, KCND2, MAML2, DUSP14, MMP24OS, EIF3K, ARRB1, NCF4, NEK7, HSPG2, TMEM220, PPP1R36, SFR1, DIPK1A, ATOH8, STRADB, RGS7BP, ACAT1, NAE1, ADH5, CSRP2, LLPH, TMEM88, COLEC12, CYS1, TMSB4X, PEAK1, YIPF5, PPID, PAMR1, DDR2, VAMP3, CD163, CDKN2AIP, ADAMTS5, DENND5A, GALNT15, GLIPR1, SMARCA1, AMIGO1, UBE2E2, SEC62, C10orf143, PLTP, SAT2, MEOX2, RASA3, BTBD1, ACKR3, THBS4, ASPNAT, DPP4, BOK, EZH1, MBNL1, DENND4B, CASP1, RMDN1, OSR2, ATG5, DPYD, SLC16A7, PPP1R1A, SLC35G2, SH3RF3, STXBP6, IGBP1, MMRN2, SASH1, YAP1, CHMP2B, S1PR1, VPS29, NT5E, HACL1, CD200, NDUFB3, UBL3, LYRM1, MYL9, CENPC, AASS, MMP19, EIF2A, ARHGAP6, IQSEC1, RETSAT, TSPO, EFEMP1, MFF, NDN, ID4, ACVR2A, SVEP1, ADD3, GPT2, BCKDHB, CARD16, ISCA1, ADH1C, CDC26, CORO1C, CHL1, APBB1IP, PC, COX7C, ARLN, PJVK, SNX4, POP5, SGCB, C1orf115, BNIP3, KLHL31, NMRK1, MRPL54, NLRX1, RNF14, PALMD, EFEMP2, G0S2, ZNF189, LACTB2, FAM107B, TSPAN3, PTPRB, MESP1, SOCS2, ACOT9, ABCD2, TAF12, MME, MRPL43, NDUFAF1, VIT, CTIF, ADCY4, FTO, MRPL44, BDH2, FAM204A, ATAD1, IPO5, SMIM30, SPRY2, CTSC, DPT, PLBD1, PDHB, NMB, THRSP, SHE, ALDH2, RRAS2, SMIM10, LAMC1, FGL2, RNLS, SC5D, ABI3BP, WASHC4, RNASE1, NPR2, TAFA2, PCNX1, AIF1, MT1E, ZEB2, C1QTNF7, PLCD1, C1QTNF1, TLN2, SCAPER, PLPP1, FER, TSPAN6, RDX, AKTIP, LIX1L, FMO2, ARRDC3, RBM43, FNDC4, TMEM140, HCAR3, MTARC1, OXCT1, VEGFB, SLC7A10, CCM2L, VTI1B, RTRAF, UTRN, ARHGAP28, LRP1B, MYO16, PLEKHF1, CDADC1, TXLNG, RTN4, IL6ST, VSIR, HK2, CXCL14, TDRD3, YBX1, KIFBP, RPL36AL, CSDE1, UQCRC2, DBI, RHOQ, AGTPBP1, MRPS6, FCER1A, AGFG1, FBLN1, GIMAP2, CD209, EIF4B, NNT, SCML1, TRHDE, LIPE, CLEC4G, LNP1, AKAP12, TBC1D4, WNT11, STEAP4, DRC8, ANXA3, LRP1, OTUD1, CLEC1A, MTLN, BCL2L2, DYNC1I2, STEAP1, GLRX, FHL1, COQ10A, SPX, CACHD1, ITM2A, TRAPPC6B, P2RY12, FOXO1, PCDH9, LYRM7, FXYD1, MORF4L1, DOCK7, MGLL, RAB6B, MSRA, MGST3, NPY1R, JUNB, FGF13, GPRASP1, MXI1, BCL7B, TIPARP, BMP4, ADRA1A, HRCT1, PPL, DOK2, CSF1R, NDUFS4, CNBP, SART1, PNLIPRP3, PTGR1, EMP3, CRBN, AVPI1, IDH1, CAST, MECR, MFAP4, SESTD1, ACSL1, NID2, OGN, TCEAL7, TTC7B, EBF1, TATDN1, TCEA2, PEAR1, ZFAND1, ZBTB16, APBB2, STS, HCST, SLC25A26, PIP4P2, RASGRF2, ARHGAP24, SELENBP1, MRPL40, RGCC, HTRA3, RFTN1, VAMP5, QTMAN, NDUFA3, LMOD1, SLITRK4, HSD11B1, C6, MED4, SGTB, SLC9A9, PTPN4, SKAP2, ERAP1, SACM1L, RNF146, SSPN, CLMP, RAB29, RRAS, NAMPT, BBS12, TCF7L1, ADAMTS18, PYROXD2, MAP1B, GFPT2, CLIC5, ZSWIM7, STRN3, C1D, TMT1A, RPUSD4, TIMP4, B4GALT6, STOML2, TNFAIP8, PTX3, WBP4, MBNL3, TMCC3, C8orf88, SKIC3, EPHX1, FKBP5, ZCRB1, GEMIN5, MBIP, SPPL2A, TALDO1, SMAD9, MS4A7, CDKN2C, RMDN2, MOB3B, SNX1, TIGAR, SSB, UBAP1, ZFP92, PARM1, GRK3, HILPDA, PRR5, NIPSNAP3A, KLF10, TMEM64, JCAD, NPY5R, RPL29, PTGR2, BTBD8, MNS1, SGCE, C1GALT1C1L, MED11, ITGAE, ELP5, CEBPD, RCL1, USP8, EPHB6, MAP3K5, LHCGR, RAP1B, LMO2, SEPTIN11, NRP1, GID4, RNF125, GABARAPL2, EGFR, THOC7, SNX33, OCEL1, ENPP4, GALNT12, PPM1B, PCGF5, IFTAP, CCDC28A, ELAC1, MRPS15, DIS3L, SECISBP2L, C9orf72, RBP4, LHFPL6, CH25H, PDP2, MYOM1, TKT, FBXO25, CEBPB, AGPAT2, RAB9A, MAGI2, EIF3I, ADRA2A, PPARGC1A, SARNP, SRPX, GTF2E2, PINK1, MAP4, PLRG1, SREK1IP1, RRAGA, NPR3, PDK4, GNG11, DOK5, PLA2G5, SEL1L2, PKD2, TRMT10A, INPP1, CTSS, FOS, PID1, ADRB2, PHF10, NDUFAF4, ELMOD3, TATDN3, RSPO3, BLOC1S6, ARHGEF6, CTH, CREBRF, MTFMT, SELE, BRI3, SVBP, LRFN5, SLC25A43, NR1H3, TNN, CLSTN2, COMMD8, NIPSNAP3B, RTL8C, RMDN3, SNRNP27, TLCD4, ACOT13, YPEL5, CFAP300, THBD, EPS15, DAAM2, SLU7, CAVIN2, SRR, SH3D19, NOSTRIN, KCNIP2, ABCA9, SNX15, CA4, RUNDC3B, ANGPTL4, AK1, OSBPL11, USP53, TLE2, NUDT15, GABARAPL1, SH3BGR, TMLHE, FERMT2, CCL2, MTMR2, HSPB7, UBTD1, RFTN2, MITF, SYNE1, DCTN6, RWDD2B, ZNF438, FAM228B, VBP1, HTRA1, NKIRAS1, CCDC25, OLFML1, KLB, PTGS2, ITSN1, IL6, ANKRD29, JAZF1, ZBTB4, TBX15, GSPT2, FCGRT, FBLN5, EPB41L3, USP33, OLFML2A, ZNF366, PRNP, RBPMS, LIPA, RGS22, TRAK2, CCL13, ABHD4, NTRK2, DHRS9, CREG1, NQO2, KIFAP3, HRH1, PPM1M, SPARC, RNF180, ST3GAL5, RBM7, CCDC50, MRPL10, ANK2, SOX5, CYRIA, FHIT, FILIP1L, PPP1R1B, GOLGA8N, MT1H, SPTBN1, S100A1, EIF2B3, DLD, MEIS1, SYNC, FAM13A, CPVL, HIGD2A, SNX6, AGPS, UQCRB, GJA4, CAVIN3, RPP30, ANKRD46, PCOLCE2, CMC1, HOXA5, LGALS1, MINDY2, COX14, BBS7, ACVR1, GLRB, KCTD9, CYYR1, PINLYP, BTG1, DAAM1, SELENOP, SLFN5, RNASE4, TCF4, ARPP19, TNFRSF21, CD248, PTH2R, PNRC1, PNPLA2, SLC22A3, RERGL, MAP2K1, SNUPN, TSPAN31, GRK5, IGFBP6, ADGRA2, LRRC32, CEP126, GALM, PDGFRA, NMT2, TSPAN7, LAIR1, NABP1, TMEM230, MKX, CFL2, NR3C1, CNIH1, RAP1A, RSL24D1, PCCA, KCNE3, DCUN1D4, ARHGAP42, FMO3, FASN, PRIMA1, ATP5MK, FMO1, FMOD, ZCCHC24, RABGGTB, PODN, SPATA9, HPGDS, LAMB1, SLC25A1, SPRY1, VPS37A, C16orf89, DMD, AXL, VSIG4, PGRMC1, TRDN, TMEM126A, CFH, CDV3, TNNT3, LIMA1, ARID5B, CAMK1, KLHL21, EHHADH, MRPS22, TMEM245, CDC73, LAMTOR5, UBA52, SGPP1, CAVIN1, COMMD9, HP, TMEM131L, MS4A6A, FYN, CSTA, SUSD1, DTD2, SDHD, EVI2B, RASD1, PROCR, ABHD13, DRAM2, NOP10, LMO3, ABLIM1, NDUFA6, SLC4A4, TMOD1, FAM43A, MMD, ACOT4, NFIL3, TRIM16, CCND2, CCNDBP1, VAMP4, EGR3, SERINC1, PHLDA3, CNN1, ZNF25, FAH, LSM10, TRMT11, C14orf180, CIDEC, PDE1A, MT1F, PNPLA8, SLC25A16, HOXD8, CFLAR, TM7SF2, APIP, MMUT, CHCHD10, MRC1, CORO2B, GPN3, DUSP3, ZDHHC4, NQO1, GGTA1, SCO1, PTPN11, NT5DC1, FAM219B, ACER2, PRKCD, FMC1, GSTM4, PHGDH, TMEM11, ARL6IP5, CYP4F12, CYB5R4, MPPED2, FBXO17, ADI1, METRNL, ISOC1, CYB5A, AIDA, THAP12, OSBPL1A, CELF2, WDPCP, CALHM5, COL5A3, RIDA, STON1, PDK2, TPPP3, BPHL, RCBTB2, CD36, SNCG, TTC1, LRCH2, IL10RB, FAM8A1, RHOBTB3, SOX7, FAM149A, C2CD2, PLIN2, MOB3C, LRIG3, DUSP22, CREM, CHAC2, KLF9, FCGR2B, PTGIS, GAS6, AP3S1, MTHFD1, SOCS3, MAP1LC3B, GHR, IL11RA, TCEAL9, CD83, COL15A1, POLE4, UBE2D4, EEA1, THRB, AVPR1A, KBTBD11, NDUFAF2, GPBAR1, RBMS1, GNAL, CHRDL1, BBS10, TIMP2, CPQ, SETD7, CDO1, CIBAR1, ANAPC10, RBP7, MCAM, NPC2, GPC3, TFE3, ATP5PO, PRADC1, NFIA, NEDD4, C1orf122, TFDP2, DDHD2, CYB5B, BTBD6, SPECC1, OLFML3, SIMC1, COXFA4, FAM13C, C1R, SOD2, PDZD8, EVI5, SERPINF1, MPST, RHOXF1, UQCRFS1, CAV1, PRMT9, PTPN21, NUAK1, CIRSR, YWHAG, OGFRL1, KLF11, NR4A3, C16orf86, CTTNBP2, ADIPOR2, TPGS2, GNG10, PPM1A, CD33, SAMD4A, PICALM, TYRO3, CD81, CCNH, BORCS7, PELI2, CARD6, GULP1, IL10RA, CSNK2A2, LDB2, DGAT1, ABCA5, DGAT2, PLPP7, CCDC178, BCAS2, LYRM4, TSPAN4, EXOC6B, KLRB1, SGCD, GPLD1, SPARCL1, RAB8B, MT-ND2, CKB, GAS1, ARHGAP21, FGD4, HINT2, COPS2, KIAA1586, COMMD6, RAPGEF4, NDUFB5, BNIP2, CLU, FYCO1, COX7A1, PTPRG, CS, MYO1C, IGFBP3, APOB, MAOB, AQP1, IFNAR1, FOLR2, AMOTL2, NUDT7, PKDCC, TLR3, HSPB6, JAM2, HYAL1, CCDC85A, CERT1, TACC1, GSTM5, EPAS1, TENM4, UROD, FNTA, FEZ2, PRKAG1, KLF3, CYP4B1, CYB5R3, CDKN2B, NINJ2, GPR34, POLI, LSM6, SDHAF3, FAM229B, AK3, TRARG1, ZCCHC9, COCH, SGK2, PCYOX1, ZFAND5, SLC24A3, DPYSL2, COL14A1, LXN, EFNA5, TDP2, EGFLAM, UBE2G1, CTSG, NSA2, SYNM, CNTN3, SLC46A3, ZFPM2, RPS6KA3, BHMT2, CBX7, STOM, PRDX6, ATOSA, EIF1B, SFRP1, ZNF423, IGF1, HEBP2, TSPAN8, SMYD4, SHOX2, ALDH6A1, RPS25, RND3, IFT27, GPR183, COBLL1, ACACB, EIF4E3, ABHD6, IL15RA, EBF3, SEC11A, ADPRM, GPAT3, JRKL, HINT3, COPS3, HIGD1A, IGSF10, CDC14B, EGR1, ADK, EPHX2, FAM228A, LDHB, FITM2, PHYH, PDGFD, NFU1, ACTR1A, UBXN8, ERCC5, PCGF6, DDAH2, L3HYPDH, TM6SF1, CD99L2, RHOBTB1, GAS7, FOSB, IL17D, HACD1, CALB2, FBN1, TRAPPC8, ACAA2, TLR4, MAP4K3, C1QA, CTSK, MAOA, TLN1, ISCU, GMFG, NFYB, HIKESHI, RGS17, CYP26B1, CLIP4, SLC25A33, SNX10, JAK1, HOXB7, EGFL6, GDF10, MMADHC, ZBED3, TLCD2, SEMA3C, SEC23A, TMEM14C, CCN2, GATA6, ADGRL2, PLA2G2A, DTX1, METTL5, PCDH19, IRF8, DLC1, THSD7B, TMEM17, TZMP1, MCEE, SYNPO2, SORBS1, ACADM, PMM1, FZD5, C16orf54, ADAMTS2, C5AR1, HOGA1, NIPSNAP2, CTNNAL1, ELL2, BNIP3L, WTIP, HOXA4, MNAT1, UBA2, GIMAP4, PTH1R, HSPA12A, DDIT4L, ANG, NCOA1, SLC35C1, CCNG1, ADM, CWC15, ABHD5, EID1, DNAJC8, PDHA1, HLF, SDHAF4, LATS2, UFSP2, ITM2B, HDDC2, HADHA, ARB2A, WASHC3, IL33, ETFB, RNF141, THAP1, PLOD2, FCER1G, TNFRSF1B, AKR1C3, CLIC4, F13A1, STOX1, TBCK, LYPLAL1, EBF2, TTC39C, AKR1B1, TUBB6, C1QTNF2, PXMP2, ETFA, ZFYVE21, CPNE2, CSPG4, IMMP2L, ZNF677, PKIG, TXNIP, ABHD14B, FILIP1, SH3GLB1, CRIM1, PCBP1, SOD3, FIGN, DARS1, C11orf71, MYZAP, LETMD1, SNX2, TMEM243, ADAMTS3, SHOC2, MFAP5, ADHFE1, XG, DIS3, MRPL33, TPRG1L, FBXL7, TPRG1, HYI, ST3GAL6, MRGPRF, PCK1, SGCG, SLIT2, TXNL1, MT1HL1, SLC25A51, CLN5, PGRMC2, FSTL3, P2RY14, COMMD1, PABIR1, EMX2, SEPTIN10, SMIM20, GNPDA2, AIFM2, AZI2, GLRX5, HBD, LVRN, CCDC71L, ACSL5, SAMD8, TNS1, GPX4, PLIN1, LILRB5, RDH10, JCHAIN, CSGALNACT1, SUN2, INHBB, KANSL1L, LRRN3, ID1, TMTC1, PSIP1, C7, PARVA, AVEN, FRMD3, CABLES1, DMGDH, HSPB8, TMEM167A, WLS, KLHDC2, SORT1, MEF2C, EIF4EBP2, PAM, BCHE, SLC25A20, BAG4, TNIP1, SNAPIN, AOX1, SCARA5, DZIP1L, CD34, MLX, GLYAT, SRI, ACVR1C, SNN, APOLD1, HADHB, CCDC107, AHNAK, COX5B, QDPR, JAK2, LGMN, ITIH5, BACE1, VGLL3, NECTIN3, EPB41L1, PALM, PHAX, COPZ2, ANAPC16, CXCL12, PSMC1, RRAGD, CLEC10A, CYP2U1, C1QB, TENM1, AKAP7, ADGRF5, SNX16, CEBPA, MSRB2, KCNAB1, PNMA6A, MPC2, COQ5, NRROS, EPM2A, SCN4B, LDAH, RAB11FIP2, FMNL2, OSGIN2, ACSS2, NAALADL1, KLHDC1, PGD, ARHGAP20, LURAP1, SDC2, TWIST2, SYNPO, ACKR1, AAMDC, TUBB2A, ROBO3, SERPING1, MPP1, ATP6V1E1, RABL3, PPP2R5A, ZC3H12C, ALPK3, TRIM68, IFNGR1, CACNA2D1, AOC3, CCDC69, C15orf40, COPG2, CLEC2B, KATNAL1, HDHD2, F3, NTRK3, UCHL3, LCA5, TPST2, ACSS3, MAPK10, ISM1, ZNF575, CASQ2, CHP1, ANKRD33B, ZFHX4, UCHL1, KLF2, S100A10, CPED1, UQCR10, HIBCH, RNF182, BICC1, ROCK2, MICU3, HYKK, NANOS1, USO1, DCBLD2, ANGPTL8, GSTM2, MYRIP, GLDN, FAT4, ABCA8, KCNB1, MAP7D3, BEX3, SMAD2, MDH1, IDH3A, RECK, HMCES, RELN, ANO5, HPD, COPS4, NOL7, RORB, CPE, DHRS12, ATP23, ALAD, FUOM, ALDH1A1, PPTC7, CHST7, PLN, RNF13, SCP2, CYGB, PREX2, MAP3K20, VWF, RASL12, ORC3, PENK, PKD1L2, ACADL, DHDDS, BLOC1S2, KGD4, DBP, C12orf43, C3, TEAD1, S100A4, GADD45A, ST6GALNAC6, GSN, WASF3, ACSF2, DEPP1, SAV1, MRPL36, GAB2, PPP6C, C11orf96, ECHS1, BMPR1A, PDGFRL, LPAR1, SLC35B4, PPP2R1B, RHOU, MCTP1, RIOK2, TOR1AIP1, BTD, PRIMPOL, C2orf76, IMPA2, GALNT16, ZHX1, TBC1D19, GRHPR, THTPA, CPPED1, ALAS1, DCP1A, CHUK, WSB2, CCDC80, MAN2A2, LY96, ANKRD40, VLDLR, PPP1CC, MPDZ, NRBF2, PLAAT3, TFPI2, RWDD3, DNAAF9, BCAT1, HSD17B11, GNG2, ACOX2, LRRK2, CAT, CALCRL, COLEC11, CMA1, C6orf120, RARRES2, APOL3, STARD13, USP30, RBPMS2, ZNF541, ID3, DNAJB4, PLEKHM3, NEGR1, PYGL, UGT2B4, KYAT3, TGFBR2, DLAT, PLPP3, SPMIP6, MSRB3, CAPZA2, PTHLH, OR51E1, KLF15, PCTP, SLC25A18, GKAP1, VKORC1L1, HSPB2, ARL2, DEF8, F10, NPR1, SH2B3, MRAP, PPP3CB, NLRP3, ST13, LPAR6, SESN1, KDR, NDUFAF3, PLXNA4, PRRG3, RWDD1, GPR155, CUTC, FGF1, CKMT2, PPA1, TPST1, KAT2B, CCDC3, RGS2, SFRP4, BLVRB, CLYBL, POLR3GL, SUCNR1, RTN1, ETFRF1, RGL1, ADIRF, EMCN, MLXIPL, LPL, RHOA, FSTL1, MDFIC, KPNA3, PDE3A, PGM5, ACADS, GADD45B, STX8, ANXA5, ADSS1, PRRG1, MAFF, FABP5, IFI27L1, SH3KBP1, FBXL5, LARP6, MRPL34, PLSCR4, TOMM22, ANO6, KCNJ8, ABHD15, ARMCX1, UTS2B, NNMT, NLGN1, CZIB, ADH1B, SNX3, PHLDB2, CPXM1, DENND4C, CD163L1, NID1, FOXN3, PPARA, LRP3, NUDT6, UST, MAN1A1, FAIM, SAP18, KPNA4, NOVA1, NR3C2, SMIM19, MSX1, TRIP10, MTURN, EPB41L4B, SLC25A23, WFS1, SLK, LSS, ITGA1, MXRA8, RNF150, COQ8A, TESK1, EOGT, ABRAXAS1, PIK3CA, BMPER, SLC29A4, LIFR, PIR, PDZRN3, SRGAP2C, CRYL1, RASA1, EIF5A2, PEG3, CEP112, MRAS, ESYT1, ECRG4, HADH, JADE1, CYP46A1, UGP2, GNS, PDE8B, SLIT3, MYOC, PLAAT5, C22orf39, ARHGAP31, CALHM2, GPC6, PHYHD1, GPR180, MTMR10, BLOC1S1, ODC1, TIMM21, ECI2, TM4SF18, KL, GNE, ITGB1, IFI16, ATP5MC3, IK, TWIST1, MGST1, HABP4, ADA, GABARAP, POGLUT3, DAB2, VPS41, TMEM100, CD69, STX11, SNTA1, CLDN5, AKR1C1, ANXA6, DENND5B, C19orf12, PTGER3, GLIPR2, GPATCH11, PTPRM, TBC1D23, PIGZ, MEOX1, AMPH, SPART, PPP2R3C, RGN, POLR2L, VEGFC, ARID4A
